Gene lists read by software from the paper's tables and supplementary files (Rummagene). Names were converted to human gene symbols, whatever the organism studied; row order is not kept.

Genes (183): ADAM12 ADAM28 ADAM9 ADAMTS1 ADAMTS18 ADAMTS3 ADAMTS4 ADAMTS9 ADAMTSL1 AIMP1 ALCAM ANXA1 ANXA2 ARSJ ARSK ASPN B2M BMP8A BMP8B C18orf54 C1QTNF3 C1QTNF6 C1S C1orf54 CCBE1 CCL2 CCN2 CCN3 CCN4 CD40LG CD48 CEMIP CFB CFH CFHR1 CGREF1 CHI3L1 CHRDL2 CLCF1 CLEC11A CMA1 COCH COL10A1 COL11A1 COL12A1 COL14A1 COL1A1 COL1A2 COL21A1 COL3A1 COL5A1 COL8A1 CPA3 CPZ CREG1 CRISPLD2 CTHRC1 CXADR CXCL5 CXCL8 DKK2 ECM2 EDIL3 EDN1 EFEMP1 ENPP2 ERAP2 EREG FAM177A1 FAM180A FAM3C FAS FGF7 FGFR2 FGFR3 FNDC1 FST GAL GDF10 GDF7 GZMK HMCN1 HMGB1 HP IGFBP2 IGFBP7 IGFBPL1 IGIP IGSF10 IL15 IL18 IL1R1 IL1RAP IL1RN IL33 IL33R IL4I1 IL6 IL6ST ITM2B JAM3 KIAA0319 LGI2 LIF LOX LRRC17 LY96 LYZ MANF MATN3 MDK MMP1 MMP16 MMRN1 MUC1 MXRA5 MZB1 NAMPT NID2 NMI NPNT NPTX2 NRG1 NRG3 NTF3 NTS NUCB2 OGN OLFM1 OLFML2B OLFML3 OMD OTOGL PAPPA2 PCDHA6 PDCD1LG2 PDGFD PI15 PIBF1 PLA1A PLA2R1 PLAU POSTN PTHLH PTN PTPRZ1 SBSPON SCG2 SCG3 SCUBE3 SDC1 SELENOP SERPINB1 SERPINE2 SERPINF2 SERPINI1 SFRP2 SLIT3 SOSTDC1 SPARC SPESP1 SPOCK1 SPP1 SRGN TEK TGFB2 TGFB3 TGM2 THBS1 THBS2 TIMP1 TLL1 TNFSF13B TNFSF15 TREM1 TREM2 TWSG1 TXNDC16 UCN2 ULBP2 VCAN WNT2 WNT3
Column: ADVS-12-2500952-s001.docx-0-Secreted_proteins_in_the_AS_group

Genes (21): APOE CREG1 CTSB CXCL16 ECM1 FAM20C GDF15 GRN IL1RN ITM2B LAMC1 LGALS1 LGALS3 LPL NRG1 PDGFA SELENOP SPP1 TGM2 TNFSF12 TREM2
Column: ADVS-12-2500952-s001.docx-0-Secreted_proteins_in_TREM2_macrophages

Genes (8): CREG1 IL1RN ITM2B NRG1 SELENOP SPP1 TGM2 TREM2
Column: ADVS-12-2500952-s001.docx-0-Intersection_of_secreted_proteins_in_the_AS_group_and_those_in_TREM2_macrophages

Paper: PMC12079337
